Paper: PMC11129434
Gene lists read by software from the paper's tables and supplementary files (Rummagene). Names were converted to human gene symbols, whatever the organism studied; row order is not kept.

Column: 12964_2024_1671_MOESM1_ESM.docx-1-Gene
Genes (6): GAPDH HAS1 HAS2 HAS3 IL6 TNF
